Paper: PMC12316888
Gene lists read by software from the paper's tables and supplementary files (Rummagene). Names were converted to human gene symbols, whatever the organism studied; row order is not kept.

Column: 41598_2025_10292_MOESM2_ESM.pdf-12-GLRA1
Genes (9): LGALS3, LGALS9, MLNR, HTR1B, LGALS8, LGALS4, PPM1A, HTR6, GLRA2

Column: 41598_2025_10292_MOESM2_ESM.pdf-13-CREB1
Genes (22): APOA1, F13A1, CACNA1A, PROC, P2RY12, SLC2A10, VKORC1, CCL2, PON2, SLC6A8, SMAD4, TGFB3, ARSA, CXCL8, CD36, HSPA4, PF4, TGFB1, MMP2, INS, PTGS2, ABCA1

Column: 41598_2025_10292_MOESM2_ESM.pdf-14-EPAS1
Genes (34): CHIT1, CFLAR, JPH3, SLC2A3, MTRR, PPP3CA, PDGFRA, TIE1, ZFHX3, IL4R, ERCC1, SYNGAP1, MYD88, GRIA1, PNP, ERCC4, OLIG2, MMP1, TFPI, HTR3A, LGALS3, ATP1A3, UCP2, CCR5, GLUL, IL1R1, ADA, KITLG, CPB2, F13B, EIF2AK2, MKI67, SERPINA1, CITED2

Column: 41598_2025_10292_MOESM2_ESM.pdf-15-SPTBN2
Genes (13): SRC, IL33, STAT1, PIGG, ITGAM, CCK, CCR6, FOXP2, RBP4, GRM5, PRKCG, COL5A2, ATP1B1

Column: 41598_2025_10292_MOESM2_ESM.pdf-16-KCNK4
Genes (14): HRH1, RAMP1, VEGFC, TRPC3, RAMP2, DOCK7, CASP7, PRDM16, OPTN, PITRM1, P2RX3, PPP2CA, ITGA3, LBP

Column: 41598_2025_10292_MOESM2_ESM.pdf-17-SLCO1B3
Genes (10): ABCB11, UGT1A10, SLC22A12, PDE1B, PDE1A, UGT1A3, SLCO2B1, UGT2B17, UGT2B7, SLC2A9

Column: 41598_2025_10292_MOESM2_ESM.pdf-19-IDO1
Genes (21): MAPK8, MEN1, CACNA1H, SMO, PARP1, F8, CXCR4, PTPN11, SCN5A, HTR2C, JAK2, LRRK2, HSD11B2, PTGES, CASR, CA3, CALM1, TBXAS1, MPO, AKT1, CDK5

Column: 41598_2025_10292_MOESM2_ESM.pdf-19-MMP7
Genes (21): STAT3, HSPA8, PLA2G7, PRKCZ, CCR2, GABRA1, GUSB, VDR, CNR2, PLK2, MC4R, NR3C2, TERT, ATM, PDE5A, SLC6A4, MB, DYRK1A, CTSS, CASP1, CASP6

Column: 41598_2025_10292_MOESM2_ESM.pdf-19-MMP8
Genes (21): PTGER1, ADRA2C, GBA1, CMA1, NTRK1, PDGFRA, DNM1, HIF1A, ITGAL, GRM5, ADK, GRIK2, S1PR1, ADORA2A, IGFBP3, ACE, SLC5A1, ESR1, LIPG, CDK4, GHSR

Column: 41598_2025_10292_MOESM2_ESM.pdf-19-PIK3CD
Genes (21): MME, MYLK, PTGS2, LIMK1, PFKFB3, CYP27B1, EGLN1, HPGDS, FDFT1, EPHA4, MET, RORA, TBXA2R, XDH, KCNK3, ROCK1, AKR1C1, MAPK1, CDK9, TLR9, BRAF

Column: 41598_2025_10292_MOESM2_ESM.pdf-19-CHRM2
Genes (20): AKT3, IGFBP1, KCNK2, P2RX7, CHRM4, HDAC4, NGFR, TYMP, BAD, HRH3, CDK6, MMP12, LDHA, KDR, MAOB, CACNA1B, GSR, HK1, CXCR3, F11

Column: 41598_2025_10292_MOESM2_ESM.pdf-19-RAF1
Genes (20): RPS6KA3, PTGER3, EGFR, C5AR1, ALPL, LGMN, MAPK10, SCN2A, PDE4D, AR, CYBB, AKR1A1, FEN1, PRKCD, PRKD1, CCR3, SNCA, PDE1A, ADRA1D, ACP1

Column: 41598_2025_10292_MOESM2_ESM.pdf-19-KCNA5
Genes (21): PDK1, RAD51, SCARB1, SLC6A1, PIK3CG, XIAP, HTR1A, GYS1, ADA, EPHA3, FYN, CYP3A4, PDPK1, STAT6, CPB2, GRIK1, S1PR2, CYP17A1, TLR4, UGCG, AGTR1

Column: 41598_2025_10292_MOESM2_ESM.pdf-19-NQO1
Genes (21): GRIN2B, CSF1R, HRH1, ADRA2A, IGF1R, F2R, MAP2K2, MAP3K5, IL2, KLKB1, KCNMA1, ELANE, SIGMAR1, ADH1B, OPRD1, CA2, ROS1, GABBR2, KCNJ11, CREBBP, BRD4

Column: 41598_2025_10292_MOESM2_ESM.pdf-19-RET
Genes (21): ADAM17, ADRB1, KIT, ECE1, ABAT, PREP, BCHE, MAPK3, MDM2, MTOR, CPT2, SLC2A3, SELE, MAPT, CXCR2, KCNQ2, CHKA, PTPN1, FLT1, BDKRB2, MMP1

Column: 41598_2025_10292_MOESM2_ESM.pdf-19-NFE2L2
Genes (21): YWHAG, HMOX1, FOLH1, SIRT2, TGM2, EPHX2, SREBF2, PON1, PTPN22, FGF2, CTSK, DYRK1B, SLC16A1, CHRM3, HTR2A, HTR3A, CHRM5, RPS6KB1, PRKCA, EP300, IKBKB

Column: 41598_2025_10292_MOESM2_ESM.pdf-19-PLA2G2A
Genes (21): F12, PDGFRB, ADORA3, ALOX5AP, F10, ADRA1A, TSPO, ADORA1, PNMT, PLAT, SLC22A6, NFKBIA, AMPD2, NOS1, SLC5A2, SLC2A2, ATR, GCK, CACNA1D, LGALS3, IGFBP4

Column: 41598_2025_10292_MOESM2_ESM.pdf-19-ADORA2B
Genes (21): ABCC9, CYP11B2, MMP9, PDE1B, NAMPT, MMP2, ABL1, PTPRC, PLK4, EPHB4, TGFBR1, PDE10A, CASP3, APEX1, AKT2, PRKCE, ICAM1, HSP90B1, HNF4A, ACHE, MMP13

Column: 41598_2025_10292_MOESM2_ESM.pdf-19-GRM1
Genes (20): ESR2, BCL2L1, KCNN4, MAPK14, IGFBP2, PIK3R1, SHH, APP, ODC1, PDE3A, DNMT3A, MGLL, TTR, PPIA, FGFR1, BCL2, PPARD, PLAU, TUBB3, NR3C1

Column: 41598_2025_10292_MOESM2_ESM.pdf-19-CHRNA4
Genes (20): PTGS1, FTO, GLUL, AOC3, UGT2B7, ANPEP, DPP4, AKR1B1, RBP4, SHBG, NOX4, CETP, ROCK2, TRPV4, CYP2C9, BMP4, PTGER2, DRD2, PTK2, HCN1

Column: 41598_2025_10292_MOESM2_ESM.pdf-19-CTSG
Genes (20): VCAM1, ABCC1, ARG1, EIF2AK2, PLG, ERBB2, COMT, EPHB2, ADH1C, MIF, CACNA2D1, ALOX15, SIRT1, DAPK1, SCN9A, PSEN2, SPHK1, NOS2, FABP1, F13A1

Column: 41598_2025_10292_MOESM2_ESM.pdf-19-ADAM10
Genes (20): F2, CYP1A2, PPARA, MAP2K1, CAMK2D, KCNB1, ABCB1, DRD3, RIPK1, CYP11B1, CHRNA7, GLO1, TRPV1, EZH2, ABCG2, ALOX5, GAA, CYP1B1, FGF1, CYP2D6

Column: 41598_2025_10292_MOESM2_ESM.pdf-19-PIK3CA
Genes (20): DHFR, AXL, ITGA2B, PDE4A, GRIN1, NR1H3, TRPC3, KCNH2, ALOX12, SLC6A2, NFKB1, F3, CHEK2, VCP, INSR, NR1H2, SRC, PRKDC, ADRA1B, REN

Column: 41598_2025_10292_MOESM2_ESM.pdf-19-CFTR
Genes (20): GSK3B, PAK1, ADRB2, BACE1, ADRA2B, DRD4, SLC6A3, VEGFA, CYP2C19, NR1I2, SLC22A12, TEK, CAPN1, HRH2, SLC18A3, QDPR, PPARG, CXCL8, SLC2A1, PRKCH

Column: 41598_2025_10292_MOESM2_ESM.pdf-19-G6PD
Genes (20): POLB, TRPC6, ASAH1, NOS3, P2RX3, PRKCG, CNR1, CTSB, CCR5, DRD1, RELA, GLP1R, RARB, GRIN2A, PTGIR, SYK, PIK3CB, JAK3, ALDH2, HTT

Column: 41598_2025_10292_MOESM2_ESM.pdf-19-OPRM1
Genes (20): TNF, HTR1B, IDH1, FABP3, GC, MAOA, CCR1, MMP14, PTK2B, FABP4, HSP90AA1, CYP1A1, MMP3, CASP7, IL6, PNP, PTGDR, HMGCR, CHRM1, CYP19A1
